Paper: PMC3009536
Gene lists read by software from the paper's tables and supplementary files (Rummagene). Names were converted to human gene symbols, whatever the organism studied; row order is not kept.

Column: 1471-2105-11-S1-S62.nxml--Gene
Caption: These classifiers trained on the predictive features discussed above predicted 6,558 gene-phenotype associations covering 3,**1**  Highest confidence gene-phenotype association predictions stratified by phenotypeADRB3PMLEXO1CXCL2SC4MOLFPRL1TAP2CXCL11ITGB4HMHA1
Genes (10): ADRB3 ARHGAP45 CXCL11 CXCL2 EXO1 FPR2 ITGB4 MSMO1 PML TAP2
